Paper: PMC7666583
Gene lists read by software from the paper's tables and supplementary files (Rummagene). Names were converted to human gene symbols, whatever the organism studied; row order is not kept.

Column: 401_2020_2225_MOESM1_ESM.docx-2-Gene_symbol
Caption: Supplementary file1 (DOCX 24244 kb)
Genes (151): TBX1, GATA5, RAB34, TCIRG1, BOP1, STAT5A, PTH1R, GPSM1, TM7SF2, CHD5, DGAT1, ALDH4A1, RRM2, MAP2K3, CMIP, CYB561D2, RXRA, ITPKC, VWA1, JAG2, NFATC4, MICALL2, PYCR1, LMO1, ARL16, PLCH2, CASKIN2, MSI1, RASIP1, LFNG, FBXO31, RUNDC3A, KRI1, FGFRL1, ZNF786, DCXR, ADAP1, SLC2A4RG, EFNA2, IER2, MGLL, ICMT, SH2D5, ACOT7, ARHGEF3, MXD3, ASPSCR1, MAPKAPK3, MAEA, MAP4K2, BCL3, L1CAM, TLX1, CBX2, EPPK1, GPR161, TNIP2, CBX4, TNIP1, NRARP, CROCC, GNG3, SOWAHC, GCGR, PLXNB2, NPB, MEGF6, HOGA1, CCND1, IBA57, RCOR2, DOK4, ELFN1, CYP27C1, HES4, KDM4B, S100A6, CHSY1, KIF7, PLEKHG2, POLR2C, TMEM63C, MXRA8, STRADA, ADAMTSL4, CACNA1H, COL9A3, SSBP3, KIFC2, CEP68, IFI30, UNC5B, NFKBIA, DVL1, FBLN2, MAMDC4, ALS2CL, CISH, OBSL1, S100A2, CLDN5, GLI2, MEX3A, COX19, PWWP2B, LAMA5, MAFG, NFKB2, ELF3, VAV2, PIK3R2, KCNJ4, PIM3, ZNF589, FAM167A, FOXF1, EPHB4, FMNL3, KLHL25, RAC3, SLC35E4, CASZ1, INPP5A, OSBP2, SH3BP2, ING5, BOK, MRGBP, CELSR3, KIF26A, SAPCD2, IGF2, CRABP2, TPSG1, IFNGR2, ZNRF3, EPHB2, EPHA2, RAB26, ELN, NES, NOTCH1, CHRDL2, TRIP6, CERK, PRKAB2, ANKRD65, GPR153, AP5B1, TMC6, SLC6A6
